Paper: PMC4596003 (part 3 of 4)
Gene lists read by software from the paper's tables and supplementary files (Rummagene). Names were converted to human gene symbols, whatever the organism studied; row order is not kept.

Column: NIHMS64791-supplement-Supplementary_data_4.xlsx-Data_4-Unnamed_58
Caption: supported by boundaries of CNAs detected by SNP arrays, confirming 69% of the events (**Supplementary Data 4**)
Genes (1972): AASDH, AASDHPPT, ABCA12, ABCA13, ABCA4, ABCA5, ABCA7, ABCC10, ABCC3, ABCC5, ABCG1, ABCG4, ABHD16A, ABHD18, ABLIM3, ABR, ABTB1, ABTB2, ACAA2, ACAD10, ACAP2, ACBD6, ACO1, ACOT8, ACOXL, ACSF2, ACTL6B, ACTMAP, ACYP2, ADAM18, ADAM32, ADAMTS12, ADAMTS19, ADAMTS20, ADAMTS3, ADAMTSL1, ADAP1, ADARB2, ADCK5, ADCY8, ADCY9, ADGB, ADGRB3, ADGRF4, ADGRF5, ADGRG6, ADGRL3, ADGRV1, ADISSP, ADK, ADORA2B, AEBP2, AFAP1, AFF2, AFF3, AFG1L, AGAP1, AGBL3, AGBL4, AGFG1, AGMO, AGO2, AGR2, AGR3, AGXT2, AHCTF1, AHR, AHRR, AIFM1, AK2, AK9, AKAP6, AKAP7, AKR1E2, AKT2, ALCAM, ALDH1A1, ALDH1A2, ALG6, ALG9, ALPK1, AMBN, AMBRA1, AMER1, AMFR, AMPD3, AMPH, AMTN, ANAPC5, ANK1, ANK3, ANKRD27, ANKRD54, ANKS1B, ANO1, ANO2, ANTXR1, ANXA10, ANXA11, AOPEP, AP3B1, AP3M2, APAF1, APBA1, APBB2, APLP2, APOBEC3A, APOH, APP, ARB2A, ARFGEF3, ARFIP1, ARGLU1, ARHGAP12, ARHGAP26, ARHGAP28, ARHGAP32, ARHGAP39, ARHGAP44, ARHGEF1, ARHGEF10, ARHGEF12, ARHGEF9, ARID1A, ARID1B, ARK2N, ARL6IP5, ARMH1, ARMH3, ARPC5, ASAP1, ASAP2, ASB8, ASCC1, ASCC2, ASCC3, ASH1L, ASIC2, ASIP, ASTN2, ASXL1, ASXL3, ATAD2, ATE1, ATG10, ATG16L2, ATG7, ATL2, ATP13A3, ATP13A4, ATP2B2, ATP2C1, ATP6V0A2, ATP6V0D2, ATP6V0E1, ATP8A1, ATP9B, ATR, ATXN1, ATXN2, ATXN7L1, AUTS2, AVL9, B3GLCT, BABAM2, BACE2, BACH1, BAIAP2L2, BATF, BCAR1, BCAS1, BCAS3, BCAS4, BCAT1, BCKDHB, BCLAF1, BCOR, BEST3, BIVM, BLK, BLMH, BMAL2, BMP7, BMPR1B, BNIP5, BOD1L1, BORCS5, BPGM, BRD10, BRD7, BRINP3, BRSK2, BRWD3, BSDC1, BSPH1, BTBD9, BTK, BZW1, C10orf71, C12orf43, C12orf56, C16orf96, C17orf67, C1D, C1GALT1, C20orf96, C2CD2, C4BPA, C5, C5orf15, C7, C8orf33, C8orf34, C8orf58, CA10, CAB39L, CABLES1, CACNA1B, CACNA1H, CACNA2D1, CACNA2D2, CACNA2D3, CACNA2D4, CACNB2, CACNG2, CADM1, CADM2, CADPS, CALD1, CAMK1D, CAMK2B, CAMK2G, CAMKMT, CAMTA1, CAP1, CAP2, CAPN12, CARMIL3, CARS2, CASP5, CASZ1, CATSPERB, CATSPERE, CBARP, CBL, CC2D2A, CCDC136, CCDC146, CCDC158, CCDC170, CCDC171, CCDC178, CCDC186, CCDC3, CCDC47, CCDC73, CCDC83, CCDC88A, CCDC88C, CCDC91, CCL11, CCNB3, CCNY, CCSER1, CD160, CD200R1L, CD244, CD2AP, CD3G, CD5L, CD6, CD80, CD8A, CD9, CDC27, CDC42BPA, CDC42BPB, CDC42BPG, CDC5L, CDC6, CDC73, CDH10, CDH12, CDH13, CDH16, CDH18, CDK1, CDK10, CDK12, CDK14, CDK5RAP2, CDKAL1, CDKL5, CDKN2A, CDR2L, CEACAM16, CELA1, CEMIP2, CENPP, CEP112, CEP120, CEP192, CEP350, CEP41, CEP89, CERS2, CERT1, CFAP107, CFAP20DC, CFAP221, CFAP46, CFAP47, CFAP58, CFAP69, CFAP77, CGAS, CGNL1, CHD1L, CHD2, CHIA, CHID1, CHLSN, CHM, CHMP2A, CHN2, CHPT1, CHRDL2, CHRM2, CHRM3, CHRND, CHST12, CHST14, CHST3, CHST7, CHUK, CHURC1-FNTB, CIDEC, CIITA, CILK1, CKM, CLASRP, CLC, CLDN11, CLEC12B, CLEC16A, CLEC18C, CLINT1, CLIP1, CLK2, CLN8, CLOCK, CLPB, CLPTM1, CLTC, CLUL1, CLVS1, CLYBL, CMBL, CMPK2, CMYA5, CNBD1, CNOT10, CNOT2, CNOT6, CNOT8, CNPY3, CNST, CNTN4, CNTN6, CNTNAP2, COBL, COG1, COG6, COL13A1, COL14A1, COL16A1, COL1A1, COL21A1, COL4A1, COL4A4, COL6A3, COL8A1, COL9A3, COMMD1, COMMD7, COP1, CORO1C, COX10, COX4I2, CP, CPA3, CPA6, CPEB4, CPLANE1, CPM, CPNE1, CPNE4, CPQ, CPXM2, CR1, CR2, CRACDL, CRAMP1, CREB5, CRISP1, CRISP3, CRLF1, CROCC, CROT, CRPPA, CRTAC1, CRY1, CRYGA, CS, CSF1R, CSGALNACT1, CSMD1, CSMD2, CSMD3, CSNK1G1, CSNK1G3, CSPP1, CTBP2, CTDP1, CTNNA1, CTNNA2, CTNNA3, CTNND1, CTNND2, CTNS, CTSB, CUL2, CUL9, CXCL13, CXXC5, CYCS, CYTH1, CYTH2, CYTH3, DAAM2, DAB1, DACH1, DACT2, DBF4, DCC, DCHS1, DCLK1, DCLK2, DCLRE1A, DCTN4, DDR1, DDR2, DDX17, DDX54, DEAF1, DEDD2, DEFB107B, DEFB130A, DEFB131A, DENND1A, DENND2B, DENND5A, DENND5B, DEPDC4, DEUP1, DGKB, DGKD, DHCR7, DHX15, DHX37, DHX8, DIAPH2, DIAPH3, DIDO1, DIP2B, DIP2C, DIPK1A, DIS3L2, DISP1, DLC1, DLG1, DLG2, DLG3, DLGAP1, DMD, DMRTA1, DMRTC2, DMWD, DMXL1, DNAAF1, DNAH11, DNAH14, DNAH17, DNAH6, DNAH8, DNAI7, DNAJC11, DNAJC21, DNAJC3, DNAJC5, DNAJC8, DNER, DNM1L, DNM2, DOCK1, DOCK4, DOCK5, DOCK9, DOK5, DPP10, DPT, DPY19L2, DPY19L3, DPYD, DPYSL3, DRC8, DRG2, DSCAM, DSE, DSG2, DSG4, DST, DSTN, DTNB, DTX2, DUS2, DUSP15, DUSP16, DYM, DYNC1I1, DYNC2H1, DYRK1A, ECD, ECE1, ECPAS, ECT2L, EDA, EDEM1, EEFSEC, EFCAB13, EGFR, EHBP1, EIF1AD, EIF2AK3, EIF2B5, EIF3H, EIF4B, EIF4ENIF1, EIF4G3, ELMO2, ELMOD1, EMC2, EML4, EML6, ENDOD1, ENOX1, ENPP2, ENSA, EPB41, EPB41L1, EPB41L4B, EPHA2, EPHA3, EPHA6, EPHB2, EPS15L1, EPS8, ERBB4, ERC1, ERC2, ERCC1, ERCC5, ERICH6, ERO1B, ESRRG, ESYT2, EXO1, EXOC3, EXOC4, EXOSC10, EXT1, EYA4, EYS, EZH1, F13B, F5, FAAP100, FABP6, FAF2, FAM111A, FAM131B, FAM135B, FAM149B1, FAM153A, FAM163A, FAM167A, FAM168A, FAM186A, FAM3D, FAM53B, FAM76A, FAM81A, FAM8A1, FANCI, FAR2, FAT2, FBN2, FBN3, FBXL13, FBXL17, FBXL18, FBXL20, FBXL3, FBXL7, FBXO10, FBXO25, FBXO28, FBXO38, FBXW10, FBXW12, FBXW4, FCGBP, FCHSD2, FCRL4, FDFT1, FERMT3, FEZF2, FGD3, FGD6, FGF12, FGF13, FGF14, FGF3, FGGY, FHIP2A, FHIT, FHL2, FHOD3, FIP1L1, FLNB, FLVCR2, FMN1, FMN2, FMNL3, FMO1, FN3K, FNDC3B, FOXA1, FOXA3, FOXJ3, FOXK2, FOXO1, FOXP1, FOXP2, FRG1, FRK, FRMD1, FRMD3, FRS2, FRY, FRYL, FSCN2, FSIP1, FSTL5, FXR1, FYB2, G3BP1, GAA, GAB2, GABBR2, GABPB2, GABRB3, GABRG3, GABRP, GALNT13, GALNT15, GALNT17, GALNT18, GATA4, GATA6, GBF1, GDA, GDE1, GDPD5, GDPGP1, GFM2, GFOD1, GFPT1, GFRA1, GFRAL, GGCX, GHR, GIMAP8, GIN1, GLCCI1, GLDN, GLE1, GLI2, GLI3, GLIS3, GLRA3, GLRB, GMCL1, GMDS, GMFG, GNAS, GNE, GNGT1, GNL1, GNPTAB, GNS, GOLPH3L, GOLT1A, GON4L, GPATCH1, GPC2, GPC5, GPC6, GPHN, GPM6A, GPR156, GPX7, GRAMD4, GRB14, GREB1L, GRHL2, GRID1, GRID2, GRIK2, GRIK4, GRIN3A, GRIP1, GRK5, GRM1, GRM3, GRM4, GRM5, GRM7, GRM8, GRXCR1, GSDME, GSE1, GSR, GSTM2, GTF2F2, GTF2I, GTF2IRD1, GTF2IRD2, GTPBP2, GUCA1B, GUCD1, GUCY1A2, GYS1, H2BC14, H2BC15, H3C10, HABP2, HAPLN2, HAUS8, HAVCR2, HBP1, HCK, HCN1, HCN3, HDAC7, HDAC9, HEATR5B, HERC1, HERC2, HIF1A, HIVEP3, HK1, HKDC1, HMCN1, HMGA2, HMGB1, HMGCLL1, HNRNPA2B1, HOOK3, HOXC10, HPSE2, HS1BP3, HS3ST3B1, HS6ST3, HSF1, HSF5, HSPA5, HSPA8, HSPG2, HTR4, HUNK, HUWE1, IAH1, ICE2, IDH3A, IDO1, IFFO2, IFT56, IFT80, IGF2BP3, IGSF23, IKBKB, IKZF3, IL16, IL17A, IL17RA, IL17REL, IL1R1, IL1R2, IL1RAPL1, IL1RAPL2, IL23R, IL26, IL2RB, IL31RA, IL38, IL6R, ILRUN, IMMP2L, IMMT, INPP4B, INPP5A, INTS11, IPO8, IPPK, IQSEC1, IQSEC3, IRF3, ITFG1, ITGA6, ITGAM, ITGAV, ITGBL1, ITIH1, ITLN1, ITPR1, ITPR2, IWS1, JAK2, JAKMIP2, JAZF1, JHY, JMJD1C, JPT1, JUP, KALRN, KANK1, KANK4, KANSL1, KAT2B, KAT6A, KAT6B, KATNAL2, KBTBD11, KCNAB1, KCNAB2, KCNB2, KCNC2, KCND2, KCNH1, KCNH3, KCNH7, KCNIP1, KCNIP4, KCNJ12, KCNJ16, KCNK10, KCNK5, KCNK9, KCNMA1, KCNMB2, KCNQ1, KCNQ5, KCTD3, KCTD8, KDM4C, KDM6A, KHDRBS2, KIAA0232, KIAA0513, KIAA0825, KIAA1217, KIAA1328, KIAA1586, KIF13A, KIF15, KIF16B, KIF1B, KIF23, KIF24, KIF26B, KIF2C, KIF3B, KIF5B, KIF6, KIFC3, KIRREL3, KL, KLF12, KLF13, KLF5, KLHDC2, KLHL1, KLHL12, KLHL3, KMT2C, KPNA1, KRAS, KRT8, KRT80, KRTAP9-6, KSR2, L3MBTL4, LAMA3, LAMA4, LAMB4, LAMC2, LARGE1, LARP1, LCLAT1, LCMT2, LCP1, LCP2, LCT, LDLRAD4, LEMD3, LGR5, LHFPL2, LHFPL3, LIMA1, LIMS1, LIN52, LIN7A, LINGO2, LIX1L, LMF1, LMLN, LMNTD1, LMTK1, LMTK3, LNPEP, LNX2, LONP2, LPAR1, LPP, LRAT, LRCH1, LRFN2, LRIG3, LRIT1, LRMDA, LRP1B, LRP3, LRP6, LRPPRC, LRRC1, LRRC4C, LRRC61, LRRC7, LRRTM4, LSAMP, LSM12, LTBP4, LUZP1, LYPD5, LYRM4, LYST, MACF1, MACROD2, MAD1L1, MAGI1, MAGI2, MAGI3, MAGT1, MAJIN, MALT1, MAMDC2, MAMDC4, MAML2, MAN1A1, MAN2A2, MAP2, MAP2K4, MAP2K5, MAP3K1, MAP3K12, MAP3K2, MAP3K21, MAP3K9, MAP4K1, MAPK13, MARK2, MAST4, MATN2, MBD2, MBD3, MBD5, MBP, MCF2L, MCPH1, MCTP1, MDGA2, MDN1, ME1, MECOM, MED1, MED11, MED13, MED13L, MED24, MED6, MED8, MEF2A, MEGF10, MEMO1, METAP1, METAP1D, METRNL, METTL2B, MEX3C, MFHAS1, MGAT5, MGST1, MIB1, MICA, MICAL2, MICAL3, MICU1, MID1, MIMS1, MINDY2, MINDY4, MIPOL1, MKI67, MKLN1, MKX, MLIP, MLLT3, MMP13, MMP16, MMP20, MMS19, MMUT, MNDA, MOB4, MOCS1, MOCS2, MON2, MORF4L1, MPP1, MPP4, MROH1, MROH2B, MROH6, MRPL57, MRPS10, MRPS15, MRRF, MRTFB, MSH4, MSL2, MSRA, MSRB3, MTAP, MTMR9, MTOR, MTR, MTUS1, MTUS2, MUSK, MX1, MXRA7, MYB, MYH10, MYH7, MYH9, MYLK, MYO10, MYO18B, MYO1B, MYO1D, MYO3A, MYO5B, MYO5C, MYO9A, MYRFL, MYRIP, MYT1L, N4BP2, N4BP2L1, NAALADL2, NALF1, NARF, NARS2, NAT10, NAV1, NAV3, NBAS, NBEA, NCALD, NCAM2, NCAN, NCK2, NCKAP5, NCOA1, NCOA2, NCOR2, NDFIP2, NDST3, NDUFC1, NDUFS4, NEBL, NECAP2, NECTIN1, NECTIN2, NEDD4L, NEDD9, NEGR1, NEIL2, NEK11, NEK4, NELL1, NET1, NEURL1B, NF2, NFIA, NFIB, NFIC, NFX1, NFXL1, NGEF, NHS, NHSL2, NID1, NIM1K, NINL, NIPAL2, NIPBL, NISCH, NKAIN2, NKAIN3, NKAIN4, NLGN1, NLRP12, NMNAT2, NMUR2, NNMT, NOC4L, NOD1, NOMO1, NOS1, NOTCH2, NOX4, NPAS3, NPC1, NPFFR2, NPLOC4, NPM1, NPRL3, NPSR1, NR1H2, NR3C2, NR6A1, NRBP1, NRG1, NRG3, NRIP1, NRIP3, NRXN1, NRXN2, NRXN3, NSD1, NSG2, NSUN6, NTM, NTN1, NTRK1, NTRK2, NTSR1, NUBP1, NUBPL, NUCKS1, NUDCD3, NUDT2, NUP133, NUP153, NUP188, NXPH2, NYAP2, ODAD1, ODAD2, OGDH, OGG1, OPCML, OPHN1, ORC5, OSBPL1A, OSBPL5, OSBPL9, OTUD7A, OXR1, P3H2, P3H4, P4HA3, PACRG, PAFAH1B1, PAH, PAIP1, PAK2, PAK4, PAN3, PANK2, PAPLN, PAPPA2, PARD3, PARD3B, PARP11, PBX1, PC, PCBP2, PCCB, PCDH15, PCDH9, PCGF2, PCNX2, PCSK2, PCSK5, PDCD1LG2, PDCL2, PDE10A, PDE1A, PDE3B, PDE4A, PDE4D, PDE4DIP, PDE6G, PDE7B, PDGFC, PDGFD, PDLIM5, PDS5B, PDSS2, PDZRN4, PEAK1, PELI2, PEX5L, PFN1, PGAP1, PGM2L1, PHACTR1, PHC1, PHF20, PHF8, PHIP, PHTF2, PI16, PI4KA, PIAS1, PIAS2, PIBF1, PICALM, PID1, PIEZO2, PIK3C2G, PIK3CD, PIK3R1, PIK3R5, PIKFYVE, PIP5K1B, PIWIL2, PKD1L1, PKHD1, PKIA, PKIG, PKLR, PKM, PLA2G4C, PLAT, PLBD1, PLCB1, PLCB4, PLCH1, PLD2, PLEKHA7, PLEKHA8, PLEKHG3, PLEKHS1, PLOD2, PLPPR1, PLXDC2, POC1A, POLB, POLH, POLR3C, PON1, POT1, POU2AF1, POU2F2, PPA1, PPARA, PPARG, PPFIBP1, PPM1H, PPP1R13B, PPP1R16B, PPP1R1C, PPP1R3F, PPP2R2A, PPP3R1, PPP4R1, PPP4R2, PPP4R3B, PPP5C, PPP6R3, PPT1, PRAG1, PRDM5, PRKAA1, PRKACB, PRKCH, PRKD1, PRKD3, PRKDC, PRKG1, PRKN, PRMT1, PRMT3, PRMT8, PRPF19, PRR3, PRR5L, PRSS12, PRSS36, PRTFDC1, PRTG, PRUNE2, PSAP, PSD, PSD2, PSD3, PSG6, PTBP3, PTCD3, PTCHD4, PTK2, PTPN1, PTPN12, PTPN13, PTPN2, PTPN4, PTPRB, PTPRD, PTPRG, PTPRJ, PTPRM, PTPRN2, PTPRO, PTPRR, PTPRT, PUDP, PUM1, PUM3, PUS10, PXDN, PYY, QRICH2, QRSL1, QSOX2, QTMAN, R3HDM1, RAB11FIP1, RAB11FIP3, RAB14, RAB1A, RAB22A, RAB25, RAB27B, RAB28, RAB31, RAB38, RAB3GAP1, RAB3IP, RAB6A, RAB9A, RABGAP1L, RACGAP1, RAD51B, RALB, RALBP1, RALGAPB, RALYL, RAMP3, RANBP9, RAPGEF2, RAPGEF4, RAPGEF5, RARA, RASA2, RASAL2, RASIP1, RASSF8, RASSF9, RBBP6, RBBP8, RBBP8NL, RBFOX1, RBFOX3, RBL1, RBM25, RBM28, RBM33, RBM34, RBM4, RBM47, RBM5, RBMS3, RCN1, RCOR1, REG3G, REL, REPS2, RERE, RERG, REV3L, RFC3, RFLNA, RFT1, RFTN2, RFX2, RGPD2, RGS7, RHBDF2, RHOBTB1, RIC8A, RIMS1, RIMS2, RIMS4, RIN2, RIN3, RINT1, RIPOR2, RMND1, RNASE11, RNF121, RNF144B, RNF150, RNF157, RNF170, RNF180, RNF213, RNF43, RNLS, RNMT, ROBO1, ROBO2, ROCK1, ROR1, ROR2, RORB, RP2, RPH3AL, RPL37A, RPRD2, RPS11, RPS6KA1, RPS6KB1, RPS6KC1, RSBN1L, RSPH6A, RSPH9, RSPRY1, RTEL1, RTKN2, RUNX1, RUNX1T1, RUNX2, RUNX3, RXYLT1, RYR1, RYR2, RYR3, SACK1F, SAE1, SALL2, SAMD12, SAMD5, SAPCD2, SASH1, SAXO1, SAXO6, SBF2, SBNO2, SCAF1, SCAF4, SCAP, SCAPER, SCCPDH, SCFD1, SCMH1, SCNN1G, SCOC, SCRT2, SCUBE2, SDCCAG8, SDHAF4, SDK1, SDS, SEC63, SEH1L, SEL1L2, SELENOP, SELENOT, SEMA3A, SEMA4D, SERHL2, SERPINI1, SETD2, SETDB1, SETX, SF3B3, SFMBT1, SFTPD, SGCA, SGCD, SGCG, SGCZ, SGK3, SH2D4B, SH3BP4, SH3GL2, SH3RF2, SHANK2, SHBG, SHCBP1L, SHPRH, SHROOM2, SHROOM3, SIGIRR, SIK3, SIL1, SIN3A, SINHCAF, SIRPA, SKA3, SLAIN1, SLC12A2, SLC12A8, SLC13A4, SLC15A1, SLC16A12, SLC16A9, SLC17A3, SLC1A1, SLC1A2, SLC20A2, SLC22A14, SLC22A3, SLC24A2, SLC25A12, SLC25A21, SLC25A25, SLC25A46, SLC25A53, SLC26A2, SLC26A4, SLC27A4, SLC29A2, SLC30A7, SLC35C1, SLC35D4, SLC37A3, SLC38A4, SLC44A5, SLC45A4, SLC5A9, SLC6A18, SLC6A3, SLC71A2, SLC8A2, SLC8B1, SLC9A1, SLC9A8, SLC9A9, SLC9C2, SLCO1A2, SLCO1C1, SLCO5A1, SLFNL1, SLIT2, SLITRK4, SLMAP, SMAD4, SMARCA4, SMARCC1, SMARCD2, SMC5, SMCHD1, SMG1, SMG6, SMG7, SMIM14, SMIM19, SMIM21, SMIM8, SMOC2, SMS, SMYD3, SND1, SNORC, SNRPB, SNTB2, SNTG1, SNX13, SNX14, SNX27, SNX29, SNX3, SNX30, SNX7, SOCS4, SORCS1, SORCS2, SOX5, SOX6, SPAG1, SPAG16, SPATS2L, SPDYE3, SPEF1, SPHKAP, SPIDR, SPINK5, SPIRE1, SPOCK1, SPOCK2, SPSB4, SPTBN1, SPTBN4, SPTLC3, SPTSSB, SRGAP1, SRPK1, SRPK2, SRSF4, SSC5D, SSH2, SSPN, SSR3, SSRP1, SSU72, ST18, ST3GAL6, ST6GAL1, ST6GAL2, ST6GALNAC5, ST8SIA6, STAG1, STAMBPL1, STARD13, STARD3, STARD9, STAT1, STEAP1B, STEAP2, STEAP3, STIM1, STK17A, STK3, STK39, STPG2, STRAP, STRN, STS, STX3, STX5, STXBP1, STXBP4, STXBP5L, STXBP6, SUCLG2, SUFU, SUGCT, SUMF1, SUPT3H, SUSD1, SVIL, SVOPL, SYCP1, SYNCRIP, SYNE1, SYNPR, SYT1, SYT2, SYTL2, TACC3, TAF4B, TAFA2, TAFA5, TANC1, TANGO6, TAOK1, TAOK3, TASOR2, TASP1, TBC1D10A, TBC1D12, TBC1D16, TBC1D30, TBC1D5, TBC1D7, TBC1D8, TBCCD1, TBCD, TBCEL, TBX4, TBXAS1, TCF4, TCF7L2, TDRKH, TEAD1, TECPR2, TECRL, TEF, TEKT5, TENM2, TENM3, TENM4, TEP1, TESPA1, TEX35, TFAP2A, TFEC, TFR2, TG, TGFA, TGIF1, THADA, THAP2, THAP4, THOC1, THSD4, THSD7A, THSD7B, TIA1, TIAM1, TIAM2, TIMM9, TIPRL, TJAP1, TJP2, TLK1, TM7SF3, TMBIM4, TMCC1, TMEM108, TMEM117, TMEM132C, TMEM132D, TMEM14A, TMEM170B, TMEM178B, TMEM181, TMEM192, TMEM245, TMEM248, TMEM26, TMEM270, TMEM39B, TMTC2, TNFSF4, TNKS, TNR, TNRC18, TNRC6B, TNS3, TOMM20, TOMM40L, TOP1, TOR1AIP2, TP53, TPCN1, TPCN2, TPO, TRA2B, TRAF1, TRAF2, TRAK1, TRAPPC9, TRDN, TREML2, TRHDE, TRIM2, TRIM24, TRIM26, TRIM3, TRIM67, TRIM69, TRIO, TRMT10C, TRMT2A, TRPC4, TRPM3, TRPM8, TSC22D3, TSEN2, TSHZ2, TSKS, TSPAN3, TSPAN8, TTBK1, TTC21B, TTC28, TTC29, TTC39A, TTC39B, TTF2, TTLL11, TTLL9, TTYH3, TUBD1, TUBGCP2, TUFT1, TYRO3, TYROBP, TYW1, UBA2, UBA3, UBAP1L, UBAP2, UBAP2L, UBB, UBE2D3, UBE2D4, UBE2E3, UBE2R2, UBE3C, UBE4B, UBL3, UBQLN1, UBR4, UGGT2, UIMC1, ULK4, UNC13B, UNC13C, UNC5C, UNC5D, UNC93A, UPF2, UPK3B, URAD, URI1, USH2A, USP12, USP14, USP15, USP16, USP17L2, USP28, USP44, USP47, USP48, USP54, UTP23, UTP4, UTRN, VAPB, VARS1, VAV3, VCL, VCPIP1, VDAC3, VGLL4, VIPR2, VIT, VOPP1, VPS13B, VPS13C, VPS13D, VPS50, VPS53, VPS8, VRK1, VWA2, VWA7, VWA8, VWC2, WAC, WASF3, WBP4, WDFY2, WDFY3, WDR19, WDR37, WDR49, WDR64, WDR7, WDR70, WIF1, WIPF2, WNK1, WNK4, WSCD1, WT1, WWOX, WWP1, WWTR1, XIRP2, XKR4, XKR6, XPC, XPO4, XPOT, XPR1, XRN2, XRRA1, XTBD1, XYLT1, XYLT2, YEATS4, YLPM1, YWHAZ, ZBTB20, ZBTB24, ZBTB38, ZBTB8A, ZC2HC1B, ZC3H13, ZC4H2, ZCCHC3, ZCCHC7, ZDHHC11, ZDHHC14, ZDHHC24, ZFHX3, ZFHX4, ZFP14, ZFP64, ZFPM1, ZFTRAF1, ZFYVE19, ZFYVE26, ZFYVE28, ZMAT4, ZNF143, ZNF28, ZNF346, ZNF365, ZNF385B, ZNF44, ZNF461, ZNF487, ZNF496, ZNF521, ZNF527, ZNF536, ZNF585A, ZNF618, ZNF653, ZNF664, ZNF675, ZNF704, ZNF736, ZNF791, ZNF804A, ZNF839, ZNF90, ZNF99, ZNRF1, ZPBP, ZRANB2, ZSCAN5A
